Paper: PMC5410584
Gene lists read by software from the paper's tables and supplementary files (Rummagene). Names were converted to human gene symbols, whatever the organism studied; row order is not kept.

Column: fimmu-08-00499.nxml--Ontogeny
Caption: sort out individual populations of MNPs based on flow cytometry are summarized in Table **1**  Cell surface markers of mononuclear phagocytes in human lungsSurface markerAFBTLACADM1CD1aCD1cCD11bCD11cCD14CD16CD64CD103CD123CD141CD163CD169CD172aCD206CD207CD303Clec9AHLA-DRLineageaTGFbRXCR1
Genes (13): MRC1, CLEC4C, BTLA, ITGAE, THBD, IL3RA, FCGR1A, CD207, CD14, SIGLEC1, XCR1, CD163, CADM1
